Paper: PMC11157866
Source: Rummagene, which extracts columns of genes from supplementary tables. Genes are given as human symbols even where the study used another organism, and not in the table's order.

Column: 13062_2024_Article_486.nxml-Table_1-Name
Genes (5): YY1 GAPDH METTL3 IGF2BP1 MCAM
